Paper: PMC10099822
Source: Rummagene, which extracts columns of genes from supplementary tables. Genes are given as human symbols even where the study used another organism, and not in the table's order.

Column: 40364_2023_477_MOESM2_ESM.docx-1-Gene_names
Caption: ASO transfection, according to the manufacturer’s instructions. The sequences are listed in Supplementary Table **S4**  Additional file 2: Supplementary Table 1. RNAseq analysis. Supplementary Table 2. RPD-MS analysis. Supplementary Table 3. Primer sequences used in this study. Supplementary Table 4. Sequences of ASOs, shRNAs and probes. Supplementary Table 5. Antibodies usedin this study
Genes (90): ARCN1, LIN28A, YBX3, PTBP3, MTCH2, MCM4, RNH1, LIN28B, SRSF3, NOP16, DLAT, SMC2, DPM1, PTBP1, NDUFS3, MAD2L1, SF3B4, PDIA6, AZGP1, RIC8A, IMPDH1, RPS15A, AP2S1, NCLN, APOBEC3B, RNPC3, SSR4, IMMT, TSR1, RPL30, PKP1, RPL22, RBMS2, TMED9, PSMD14, NDUFA13, TRAF6, EEF2, PDLIM5, RWDD4, RPL24, SSR3, CHTOP, RPS4X, SYNCRIP, ATP5MG, EPRS1, LRP1, POLD1, TIAL1, SUGP2, DBT, XPOT, PDF, SLC25A24, UQCRC1, AXL, TARDBP, ERLIN1, FUBP3, CAND1, KARS1, PPM1G, CCDC12, CDC42, MTHFD1, CETN2, MCU, ATP5F1C, APOBEC3C, TOMM40, ECH1, ANKZF1, KPLCE, PPIE, DDX1, RALY, FABP5, HSD17B12, GCN1, FARSA, PCCB, EMG1, CTR9, PSMC1, RBMS3, RPS13, IPO5, PGM3, RTRAF
